Paper: PMC11176067
Source: Rummagene, which extracts columns of genes from supplementary tables. Genes are given as human symbols even where the study used another organism, and not in the table's order.

Column: 41380_2023_Article_2379.nxml-Table_1-Gene
Genes (6): ANK1, BLZF1, DMRTA1, FBXO11, SERPINF1, SMYD4

Column: 41380_2023_Article_2379.nxml-Table_2-Genea
Genes (10): CD34, DCTN1, NRP1, HIF3A, SLC5A9, OPRD1, STARD5, HSD17B3, SERPINF1, ZNF30

Column: 41380_2023_2379_MOESM1_ESM.docx-4-GENE
Genes (10): TTC7A, PPP1R21, KCNK12, LHCGR, MCFD2, FBXO11, FOXN2, STPG4, EPCAM, MSH2

Column: 41380_2023_2379_MOESM1_ESM.docx-5-Nearest_Gene
Genes (15): PPP2R3A, CLDN14, DMRTA1, KCTD3, STK10, SALL1, MICAL2, SPTLC3, LRRC4C, FBXO11, SMYD4, ANK1, BLZF1, CEACAM4, SERPINF1

Column: 41380_2023_2379_MOESM1_ESM.docx-7-Gene
Genes (8): ZNF30, DCTN1, CD34, SERPINF1, OPRD1, SLC5A9, HSD17B3, CFAP410

Column: 41380_2023_2379_MOESM1_ESM.docx-10-Gene
Genes (7): CHADL, STARD5, CD34, S100B, DCTN1, LCLAT1, SLC43A2
